Paper: PMC5895731
Gene lists read by software from the paper's tables and supplementary files (Rummagene). Names were converted to human gene symbols, whatever the organism studied; row order is not kept.

Column: Table_2.xls-Classifier_Genes-Unnamed_1
Caption: union of all classifier genes comprised a total of 81 unique genes (Supplementary Table **S2**)  Click here for additional data file
Genes (80): TFF1 RBPJL NQO1 CTRB2 CEACAM5 DKK1 CST1 CPA1 TSPAN1 GP2 ALB ERP27 PRSS1 KLK1 SERPINB5 ANPEP CEL LCN2 SULF1 CXCL5 TRHDE AHNAK2 SFN MMP1 GABRP GPX2 CPB1 GPRC5A CEACAM6 KLK10 LAMB3 TMPRSS4 REG1B TCN1 ITGB6 CEMIP GJB2 PLAC8 GNMT COL10A1 SERPINI2 LAMC2 KRT19 TRIM29 CPA2 CLPS GUCA1C SLC6A14 IAPP PNLIPRP2 CLDN18 CTSE PDIA2 TMED6 SYCN FN1 S100P TMC5 FXYD3 MMP11 CTRC AGR2 PNLIPRP1 CELA3B CELA2B ELAPOR1 PLA2G1B MUCL3 NTM COL11A1 SLPI EGF FGL1 LAMA3 AQP8 CELA3A POSTN INHBA ITGA2 PNLIP

Column: Table_3.xlsx-Sheet1-Supplementary_Table_3_Design_of_primers_used_for_real_time_qPCR
Caption: method, using HPRT1 and 18S ribosomal RNA as reference genes (primers in Supplementary Table **S3**)  Click here for additional data file
Genes (18): TFF1 CEACAM5 POSTN SLC6A14 HPRT1 TMPRSS4 S100P GPRC5A CST1 GABRP AHNAK2 CTSE LAMC2 COL10A1 SERPINB5 KRT19 ITGB6 ITGA2
